Paper: PMC12698827
Gene lists read by software from the paper's tables and supplementary files (Rummagene). Names were converted to human gene symbols, whatever the organism studied; row order is not kept.

Column: 13402_2025_1124_MOESM5_ESM.xlsx-Sheet1-symbol
Genes (148): PLP1, ADH4, PTGIS, AVP, GIP, SOX9, AKR1C3, CYP24A1, ACSM2B, HMGCS1, FABP5, SLC27A3, PCK1, LTC4S, ALDOA, NR4A3, CAV1, FA2H, CYP2E1, CYP4F3, CEACAM1, PTGR1, PTGDS, HACD1, BAAT, PLA2G4F, ACOT11, CYP2C19, ACACB, AKR1C1, DECR2, ACSL4, ALOX15, TH, DPEP1, CYP8B1, LDHA, ACSM6, PTPRG, ACSM4, GLYATL2, ENO3, SERINC1, PRKAA2, GPAT2, ACSM5, CEL, GPX2, HPGDS, ACOXL, ASAH2, AKR1C4, UGT1A8, CYP2B6, ACADL, TWIST1, TYRP1, FADS6, ALDH1A1, EDN1, CYP4A11, ADH1B, REEP6, ACSM2A, CD36, SCD5, PON1, APOA4, ALDH3A1, CYP2C18, ELOVL2, ODC1, CYP1A1, ASAH2B, AWAT1, PDK4, PPARG, CYP2U1, GPD1, ALOX5AP, BRCA1, ALOX5, PTGES, ALDH1B1, CYP7A1, PLA2G5, MSMO1, TRIB3, LPGAT1, ALOXE3, PLA2G4D, PDK1, CA4, SLC27A6, ACSBG1, CPT1B, PLA2G4A, PLA2G1B, CYP2F1, CBR3, THEM5, CBR1, HAO1, CYP1A2, CYP2A13, ACOT12, EDN2, CYP4F8, CYP2C9, CYP2D6, CA2, INMT, INSIG1, ELOVL6, IL1B, CA6, ADH1A, UGDH, ABCB11, ADH1C, PRKAG3, ALDH2, IL4I1, ANGPTL3, AKR1C2, ADTRP, APOC1, PLA2G3, TDO2, AOC3, PLA2G10, BPHL, GAPDHS, MFSD2A, LPL, FMO1, DPEP2, MID1IP1, CYP4B1, PLA2G2F, ELOVL4, CNR1, HACD4, CYP4F2, APOA1, QKI, LIPI, CYP4F11
